Paper: PMC5110013
Source: Rummagene, which extracts columns of genes from supplementary tables. Genes are given as human symbols even where the study used another organism, and not in the table's order.

Column: JEM_20151920.nxml--Factor_reduction
Caption: at a time adversely affected the formation of RBCs in all three cell populations (**Table 3**)  Reduction experiment eliminating one cytokine at a time from the cytokines added to the cellsSCFTPOFlt3BMP4VEGFIL-3IL-6Epo
Genes (6): TPO VEGFA IL3 KITLG BMP4 IL6
